Gene lists read by software from the paper's tables and supplementary files (Rummagene). Names were converted to human gene symbols, whatever the organism studied; row order is not kept.

Genes (1993): AADAC, AADAT, AASS, ABAT, ABCA3, ABCA6, ABCA9, ABCB11, ABCB6, ABCC12, ABCC4, ABCC5, ABCC6, ABCD3, ABCG8, ABHD14B, ABHD2, ABHD3, ABHD4, ABI1, ABI3, ABR, ACAA2, ACACB, ACAD10, ACADL, ACADS, ACADSB, ACADVL, ACAT1, ACBD3, ACBD4, ACER2, ACER3, ACIN1, ACLY, ACO1, ACOT1, ACOT4, ACOX1, ACP2, ACP6, ACSF3, ACSL1, ACSM3, ACSM5, ACSS2, ACTA2, ACTB, ACTN1, ACTN4, ACTR1B, ACTR3, ACY1, ACY3, ADAM17, ADAMTS2, ADAMTS9, ADCK5, ADCY6, ADD1, ADGRA3, ADGRE1, ADH4, ADH5, ADHFE1, ADIPOR2, ADK, ADORA1, ADPRH, AFG1L, AFM, AFMID, AGFG1, AGL, AGMAT, AGPAT3, AGRN, AGT, AGTRAP, AGXT, AGXT2, AHCY, AHNAK2, AIF1, AIFM1, AK2, AK3, AKAP1, ALAS2, ALDH16A1, ALDH1L1, ALDH3A2, ALDH3B1, ALDH4A1, ALDH5A1, ALDH6A1, ALDH8A1, ALDOA, ALDOB, ALDOC, ALG12, ALOX5AP, ALS2, AMDHD1, AMDHD2, AMIGO2, AMN, AMPD3, ANGPTL3, ANGPTL6, ANKRD28, ANLN, ANO10, ANP32A, ANPEP, ANXA2, ANXA3, ANXA4, ANXA5, AP1G2, AP3M1, APAF1, APBB1IP, APH1A, APOA5, APOBEC1, APOBR, APOH, APP, APPL1, APRT, ARF4, ARF6, ARG1, ARHGAP1, ARHGAP17, ARHGAP25, ARHGAP29, ARHGAP30, ARHGAP4, ARHGAP9, ARHGDIB, ARHGEF3, ARHGEF5, ARHGEF6, ARIH2, ARL11, ARL2BP, ARL3, ARL4A, ARL6IP5, ARL8A, ARMC10, ARMCX2, ARPC1A, ARPC1B, ARPC2, ARPC3, ARPC5, ARPP19, ARRB2, AS3MT, ASAH1, ASGR1, ASGR2, ASL, ASPH, ASS1, ATF3, ATF7IP, ATG12, ATG3, ATG5, ATG9A, ATL2, ATP11C, ATP13A2, ATP1B3, ATP5IF1, ATP6AP1, ATP6AP2, ATP6V0A2, ATP6V0B, ATP6V0E1, ATP6V1A, ATP6V1B2, ATP6V1D, ATP6V1E1, ATPAF2, ATXN10, AURKA, AURKB, AXL, AZGP1, AZI2, B3GALT1, B3GNT9, B4GALNT1, BAAT, BACE2, BAX, BBOX1, BCAS2, BCKDHA, BCKDHB, BCL10, BCL2L1, BCL2L13, BCL7C, BCO1, BCO2, BDH1, BDH2, BEX2, BGN, BICD2, BID, BIN1, BIRC5, BLCAP, BLVRA, BLVRB, BMP1, BOK, BOLA1, BRAP, BST2, BTBD1, BTD, BTK, BUB1B, C12orf57, C1QA, C1QB, C1QC, C1RL, C6, C8A, C8B, C8G, CAB39L, CABLES2, CACNA1D, CADPS2, CALCA, CALM2, CALM3, CAMK2B, CAMK2N2, CAPG, CAPN2, CAPNS1, CAPRIN1, CAPZB, CARS2, CASP1, CASP2, CASP4, CBFB, CBR1, CBR3, CBS, CBX1, CCDC117, CCDC120, CCDC80, CCDC86, CCDC88B, CCL2, CCL27, CCL3, CCL4, CCL5, CCL7, CCN1, CCN5, CCNB1, CCNC, CCND1, CCNG1, CCR5, CCS, CD14, CD151, CD163, CD180, CD207, CD274, CD3E, CD3G, CD40, CD44, CD52, CD53, CD63, CD68, CD72, CD74, CD84, CD86, CD8B, CD9, CD93, CDA, CDC20, CDC37L1, CDC42, CDC42SE1, CDCA2, CDCA4, CDCA7, CDCA8, CDH1, CDH5, CDHR5, CDIPT, CDK14, CDK4, CDK8, CDKN1A, CDKN3, CDT1, CENPA, CENPT, CEP170, CEP43, CEP85, CES3, CFD, CFHR1, CFP, CGRRF1, CHAF1A, CHCHD7, CHD3, CHMP4B, CHN2, CHPT1, CHRNA4, CHUK, CIART, CIB2, CIB3, CIDEA, CIDEB, CISD1, CKB, CKLF, CLCN2, CLDN1, CLDN12, CLEC1B, CLEC2D, CLEC4F, CLEC6A, CLEC7A, CLIC1, CLIC4, CLIP2, CLMN, CLN5, CLN6, CLPTM1L, CLSPN, CLSTN3, CMTM6, CMTM7, CNIH4, COA4, COASY, COL18A1, COL1A1, COL27A1, COL3A1, COL4A1, COL4A2, COL5A1, COLGALT1, COMMD10, COMT, COP1, COQ10A, COQ10B, CORO1A, CORO1B, CORO1C, COTL1, COX17, COX7A2L, CPB2, CPN1, CPN2, CPNE8, CPOX, CPS1, CPSF4L, CPT2, CRBN, CRCP, CRIP2, CRLF3, CRY2, CSF1R, CSF2RA, CSNK1E, CSRP1, CST3, CSTB, CSTF3, CTH, CTNNA1, CTNNB1, CTNNBIP1, CTNNBL1, CTPS1, CTSA, CTSS, CTSZ, CTTNBP2NL, CUL4A, CUTC, CWF19L1, CXADR, CXCL10, CXCL12, CXCL16, CXCL9, CYB5B, CYB5R3, CYBA, CYC1, CYGB, CYP17A1, CYP27A1, CYP2E1, CYP7A1, CYP7B1, CYP8B1, CYTH3, CYTH4, CYTIP, DAB2, DAB2IP, DALRD3, DAXX, DAZAP2, DBNDD2, DCAF11, DCAF5, DCAF6, DCAKD, DCLK3, DCN, DCT, DCUN1D4, DCXR, DDAH1, DDC, DDHD2, DDI2, DDIT4L, DDO, DDR1, DDRGK1, DDT, DDX19B, DDX21, DDX24, DDX52, DECR1, DEFB1, DEGS1, DENND1C, DERL2, DGAT2, DGCR2, DGCR6, DGKD, DHRS4, DHRS7, DHRS7B, DHX58, DIDO1, DIO1, DIS3L2, DLG3, DMAC2, DMGDH, DNAJB6, DNAJC10, DNAJC28, DNAJC5, DNMT1, DNTTIP1, DOCK10, DOK2, DOK3, DPP4, DPP7, DPYD, DPYSL2, DUSP28, DUSP4, DUSP6, DVL1, DYM, DYNLL1, DYRK3, DYSF, E2F1, EBP, EBPL, ECE1, ECH1, ECHDC2, ECHDC3, ECHS1, ECSIT, EDEM2, EDNRB, EEF1B2, EEF1G, EFEMP2, EFNA1, EGFL7, EGFR, EGLN2, EGR2, EHD3, EHD4, EIF2AK2, EIF3A, EIF3K, EIF4A1, EIF4E3, EIF4EBP1, EIF4G2, EIF6, ELAC1, ELK3, ELL, ELMO1, ELOB, ELOVL2, ELOVL3, ELOVL5, ELOVL6, EMC6, EMILIN1, EMILIN2, EML1, EMP1, EMP2, EMP3, ENC1, ENDOD1, ENTPD2, ENTPD5, ENTPD8, EPDR1, EPHX1, EPS8L2, EPSTI1, ERAL1, ERO1B, ERRFI1, ESAM, ESCO2, ESD, ESYT1, ETFA, ETFB, ETFDH, ETFRF1, ETNPPL, ETS1, ETS2, EVA1A, EVI2A, EVL, EXOC6B, EXOC8, EXOSC1, F10, F12, F13B, F2, F2R, F2RL1, F7, FAABTP, FAAH, FADS1, FADS2, FAH, FAHD1, FAHD2A, FAIM, FANCL, FARP2, FASN, FASTKD1, FBLIM1, FBP1, FBP2, FBXL14, FBXL15, FBXL20, FBXO3, FBXO6, FBXO7, FCGR1A, FCHSD1, FEM1B, FEN1, FERMT3, FES, FFAR3, FGD2, FGD6, FGF1, FGL2, FIGNL1, FKBP1A, FKBP2, FKBP4, FLNA, FLNB, FLOT1, FMNL2, FN1, FN3K, FNDC3B, FOLR2, FOS, FOSL2, FOXA3, FOXO1, FPGS, FPR2, FRK, FRMD4A, FRRS1, FSTL1, FTCD, FUBP3, FXYD1, FXYD5, FYB1, FYRD1, G0S2, G3BP1, G3BP2, G6PC1, GAB1, GALM, GALNT10, GALT, GAMT, GANAB, GAR1, GART, GAS2, GAS6, GATB, GATD3, GBP1, GBP2, GBP3, GCAT, GCDH, GCGR, GCH1, GCHFR, GCK, GCKR, GCLC, GCLM, GCNT1, GCNT2, GDF10, GDF15, GDPD1, GFM1, GGCX, GGTA1, GHR, GIPC2, GJA1, GJB1, GLG1, GLIPR1, GLIPR2, GLO1, GLRX2, GLS2, GLTP, GLYCTK, GMFG, GMIP, GNA14, GNAI2, GNAT1, GNB1, GNE, GNG10, GNG2, GNGT2, GNL3, GNMT, GNPDA1, GOLGB1, GOLM1, GPAM, GPAT4, GPC1, GPD1, GPHN, GPLD1, GPNMB, GPR146, GPR155, GPR65, GPT, GPX2, GPX3, GPX4, GPX7, GRB7, GRINA, GRK2, GRN, GRSF1, GSS, GSTA1, GSTA2, GSTA3, GSTA4, GSTK1, GSTM2, GSTM3, GSTM4, GSTM5, GSTT1, GSTT2, GSTZ1, GTPBP2, GTSE1, GUSB, GYS2, GZF1, H1-2, H2AC12, H2AC13, H2AC15, H2AC20, H2AC7, H2AX, H2AZ1, H2AZ2, H3-3B, HAAO, HABP2, HABP4, HACL1, HAGH, HAL, HAO1, HAT1, HBS1L, HCLS1, HDAC11, HDAC5, HDC, HDHD3, HDHD5, HECTD1, HECTD3, HEMK1, HEPH, HES6, HEXA, HEXB, HEXIM1, HEY1, HGD, HGFAC, HIBADH, HK3, HKDC1, HMGA1, HMGB2, HMGCS2, HMGN2, HMGN5, HMOX1, HNRNPA1, HNRNPAB, HNRNPDL, HOMER2, HPCAL1, HPD, HPN, HPRT1, HR, HRG, HSD11B1, HSD17B10, HSD17B2, HSD17B8, HSD3B2, HSP90AA1, HSP90AB1, HSPB1, HSPBAP1, HSPG2, HTATIP2, HYCC1, HYI, IAH1, ICAM1, ICAM2, ID1, IDE, IDH2, IFI27, IFI30, IFIT2, IFIT3, IFITM1, IFNGR1, IFT27, IGF1, IGFALS, IGFBP2, IGFBP4, IGFBP7, IGSF11, IKBKG, IL10RA, IL10RB, IL15RA, IL17RC, IL18BP, IL1A, IL1RAP, IL1RN, IL2RG, IL3RA, IMMP2L, IMPACT, INCENP, INHBC, INMT, INPPL1, INSIG1, IQCB1, IQGAP1, IQGAP2, IRAG2, IREB2, IRF1, IRF5, IRF6, IRF7, IRF8, IRGM, ITGAL, ITGB1BP1, ITGB2, ITGB5, ITIH1, ITIH4, ITPR1, IVD, JDP2, JPT1, JUN, KANK1, KAT8, KCMF1, KCNK13, KCNK5, KCNK6, KCTD10, KCTD12, KCTD17, KDSR, KHK, KIF13B, KIF1B, KIF20B, KIF22, KIF23, KIF2C, KIF3A, KIFC2, KLB, KLC4, KLF1, KLF15, KLF2, KLF6, KLF7, KLHDC2, KLHDC3, KLHL17, KLHL26, KLHL6, KLHL7, KLKB1, KLRD1, KMO, KNG1, KRAS, KRT18, KRT8, KYAT1, KYAT3, KYNU, L2HGDH, LAMB3, LAMC1, LAPTM5, LARS1, LASP1, LBH, LBP, LCAT, LCK, LCN2, LCP1, LCP2, LDHD, LEPROT, LEPROTL1, LETM1, LGALS1, LGALS3, LGALS3BP, LGMN, LHFPL6, LIG1, LILRB4, LIMK1, LIN7A, LIPN, LITAF, LMAN1, LMAN2, LMF1, LMNA, LMNB1, LMO2, LMO4, LMTK1, LOXL1, LPL, LPXN, LRIT1, LRP10, LRP11, LRP4, LRPPRC, LRRC8A, LRTM1, LSM14A, LSM3, LSM6, LSM8, LST1, LTBP4, LUM, LXN, LY6D, LY6E, LY6S, LY86, LY9, LYPLA1, LYSMD2, LYVE1, LYZ, M6PR, MACO1, MACROD1, MAD2L1, MAGED2, MAGIX, MAGOHB, MAML2, MAN2B1, MAN2B2, MAOB, MAP2K3, MAP3K1, MAPK3, MAPK8, MAPRE1, MAPRE2, MARCHF1, MARCHF6, MARCHF8, MARCKS, MARCKSL1, MARVELD1, MASP1, MASP2, MAST2, MAST3, MAT2A, MBNL2, MCC, MCCC2, MCL1, MCM10, MCM2, MCM4, MCM5, MCM6, MCM7, MDH1, MDH1B, MDM2, MED28, MERTK, MFAP3, MFGE8, MFN1, MFSD2A, MGAM, MGAT4B, MGLL, MGST2, MGST3, MIA3, MICALL2, MID1IP1, MIDN, MIEF2, MIF, MIPEP, MKI67, MKKS, MLKL, MLXIPL, MMAB, MMD2, MMP12, MMP13, MMP14, MMP2, MMP24, MND1, MOB3A, MOCS1, MOCS2, MORC3, MORF4L2, MOSPD3, MPC2, MPEG1, MPND, MPP1, MPST, MPV17, MPV17L, MRC1, MRPL15, MRPL2, MRPL34, MRPL48, MRPL49, MRPL54, MRPL9, MRPS18A, MRPS27, MRPS35, MRPS5, MS4A7, MSN, MSRB1, MTDH, MTHFD1, MTHFD2, MTMR11, MTMR4, MTO1, MTX1, MVP, MXI1, MYADM, MYH9, MYL6, MYO1B, MYO1F, MYO1G, MYO9A, MYO9B, MYOF, NAA40, NAA60, NABP1, NAGK, NAGS, NANS, NAP1L1, NAPRT, NAPSA, NARF, NAT8, NCAPH, NCF4, NCKAP1L, NDRG1, NDRG2, NDST1, NDUFA6, NDUFA9, NDUFAF1, NDUFB10, NDUFB11, NDUFB2, NDUFB7, NDUFB9, NDUFS2, NDUFS8, NECAP2, NECTIN2, NECTIN3, NEDD9, NELFCD, NENF, NEU1, NEURL1, NFIA, NFIB, NFIC, NGEF, NGF, NHERF1, NHP2, NIBAN2, NID1, NIPA1, NIPSNAP1, NISCH, NIT2, NKG7, NLRP12, NLRP6, NLRX1, NME1, NME3, NNMT, NOCT, NOD1, NOTCH1, NOX4, NPB, NPC2, NPR2, NPRL2, NPTN, NQO1, NQO2, NR1H4, NR1I3, NR2F1, NR2F6, NRAP, NRAS, NRM, NRROS, NRXN1, NSDHL, NSF, NSMCE1, NT5E, NUB1, NUBP1, NUDCD2, NUDT18, NUDT5, NUDT6, NUDT7, NUP205, NUPR1, NUSAP1, NXT2, OAF, OAS2, OASL, OAT, OCIAD2, OGFOD2, OLFML3, OLIG1, ORM2, OSBPL3, OSGEPL1, OSTF1, OSTM1, OTC, OXCT1, P2RX4, P2RY1, P2RY13, P2RY14, P2RY6, P4HA2, PABPC1, PACS2, PAICS, PAIP2B, PANK1, PANX1, PAOX, PAPSS2, PAQR7, PAQR9, PARP12, PARP14, PARP16, PARVA, PARVG, PAWR, PBK, PBLD, PCBD1, PCCA, PCCB, PCDH1, PCDH17, PCK1, PCMTD2, PCP4L1, PCSK4, PCSK6, PCYT2, PDCD4, PDGFA, PDGFC, PDIA5, PDK1, PDK2, PDK4, PDLIM4, PDLIM7, PDXDC1, PEA15, PECAM1, PECR, PEMT, PER2, PES1, PEX16, PEX2, PEX26, PEX5, PEX6, PF4, PFKFB4, PFKM, PFN1, PFN2, PGD, PGP, PGRMC2, PGS1, PHF11, PHF7, PHLDA2, PHLDA3, PIGH, PIGR, PIK3AP1, PIK3CB, PILRA, PIM3, PIP4K2A, PIP4K2C, PIPOX, PITPNB, PJA1, PKIB, PKLR, PKM, PLA2G12A, PLA2G15, PLA2G6, PLA2G7, PLAC8, PLAGL2, PLCG2, PLCL2, PLD1, PLD3, PLD4, PLEK, PLEKHA1, PLEKHA2, PLEKHA6, PLEKHB2, PLEKHG3, PLEKHM1, PLEKHM2, PLEKHM3, PLEKHO2, PLG, PLIN2, PLIN3, PLIN4, PLK2, PLOD3, PLPP1, PLPP2, PLS3, PLSCR1, PLVAP, PLXNA1, PM20D1, PML, PMM2, PMVK, PNPO, POLD1, POLD4, POLG, POLG2, POLK, POLR1G, POLR2G, POLR3K, PON1, POP5, POR, PPARD, PPIC, PPL, PPM1B, PPM1K, PPM1L, PPP1R1B, PPP1R3B, PPP1R9B, PPP2R5D, PPP2R5E, PPP4R1, PPT1, PRC1, PRCP, PRDX3, PRDX5, PRELP, PREP, PREPL, PRICKLE3, PRKAG2, PRKCB, PRKCD, PRKD2, PRKD3, PRKX, PRMT1, PRMT2, PROC, PRODH, PRODH2, PROK1, PROZ, PRPF38A, PRPF8, PRR13, PRRG2, PRSS8, PRUNE1, PSAP, PSAT1, PSMB10, PSMB8, PSMB9, PSMD10, PSMD8, PSME1, PTGR2, PTGS1, PTMS, PTP4A3, PTPN18, PTPN22, PTPN6, PTPRD, PTPRE, PTRH2, PXMP2, PYGB, PYGL, QDPR, QTGAL, RAB11FIP5, RAB31, RAB32, RAB3IP, RAB43, RAB5C, RAB8B, RABGGTA, RAC2, RALB, RALBP1, RAMP2, RANBP1, RANBP10, RAP1B, RAP2A, RAPGEF5, RARRES1, RARRES2, RASA3, RASGRP1, RASGRP4, RASSF1, RASSF4, RASSF7, RBM33, RBM4, RBM43, RBM4B, RBP4, RBPMS, RBPMS2, RCAN1, RCAN3, RCHY1, RCL1, RCSD1, RDH16, RDH5, REC8, REEP4, REEP5, REEP6, RELA, RELL1, RENBP, REPIN1, RETSAT, RGL1, RGN, RGS1, RGS10, RHBDF1, RHBDL1, RHOB, RHOC, RHOD, RHOG, RHOQ, RHPN2, RIGI, RILP, RIT1, RMND1, RNASE6, RNASEH2B, RNASEH2C, RNASET2, RNF103, RNF11, RNF123, RNF135, RNF167, RNF213, RNF5, RNPS1, RORC, RPA1, RPAIN, RPL10A, RPL12, RPL13A, RPL18, RPL18A, RPL22, RPL26, RPL27, RPL28, RPL29, RPL31, RPL32, RPL34, RPL35, RPL36A, RPL9, RPLP2, RPS10, RPS11, RPS12, RPS16, RPS19, RPS24, RPS26, RPS3, RPS5, RPS6, RPS7, RPS8, RPS9, RRAGC, RRAGD, RRAS, RRAS2, RSAD2, RSRC1, RTN3, RTN4, RTN4IP1, RYK, S100A10, S100A11, S100A13, S100A6, S100A8, S1PR2, SAA4, SAMD9L, SAMHD1, SAMSN1, SAP30, SAR1B, SARDH, SAT2, SBK1, SC5D, SCAMP2, SCAMP5, SCAND1, SCAP, SCNN1A, SCP2, SCRN2, SDC1, SDC2, SDC3, SDC4, SDCBP, SDCBP2, SDF4, SDHB, SDS, SEC14L4, SEC16B, SEC22C, SEC63, SELENON, SELENOP, SELL, SELPLG, SEMA3F, SEMA4B, SEMA4G, SEMA6D, SEPHS2, SEPTIN11, SERINC1, SERPINA6, SERPINA7, SERPINC1, SERPIND1, SERPINE2, SERPINF1, SERPINF2, SERPINH1, SESN1, SF3B4, SFTPD, SFXN5, SGK1, SGPP1, SH2B1, SH3BGRL3, SH3GLB1, SH3KBP1, SH3PXD2B, SHISA5, SHMT1, SHMT2, SIGLEC1, SIRPA, SIRPB1, SIRT3, SIVA1, SKAP2, SLA, SLAMF9, SLC10A1, SLC10A3, SLC11A1, SLC12A7, SLC13A3, SLC15A3, SLC17A2, SLC17A5, SLC17A8, SLC19A2, SLC1A1, SLC1A2, SLC1A4, SLC20A1, SLC22A1, SLC22A7, SLC25A1, SLC25A10, SLC25A13, SLC25A16, SLC25A23, SLC25A25, SLC25A38, SLC25A42, SLC25A44, SLC27A2, SLC27A5, SLC29A1, SLC2A2, SLC2A9, SLC30A10, SLC31A1, SLC35A4, SLC35C1, SLC37A4, SLC38A3, SLC38A4, SLC39A4, SLC39A9, SLC40A1, SLC43A1, SLC44A2, SLC44A3, SLC46A1, SLC46A3, SLC47A1, SLC50A1, SLC52A1, SLC66A2, SLC66A3, SLC6A12, SLC6A13, SLC6A6, SLC6A8, SLC6A9, SLC7A11, SLC7A7, SLC7A8, SLC8A1, SLCO2B1, SLPI, SLX4, SMARCA2, SMARCC2, SMARCD2, SMG6, SMN1, SMOX, SMPD3, SMPDL3A, SMPDL3B, SNAP23, SNN, SNRPD1, SNX10, SNX2, SNX24, SNX5, SNX6, SNX8, SOAT1, SORD, SORT1, SOWAHB, SOX9, SPARC, SPAST, SPATA13, SPATA2L, SPC24, SPC25, SPCS3, SPECC1, SPG21, SPHK2, SPI1, SPIC, SPON2, SPP1, SPRR1A, SQSTM1, SRA1, SRD5A1, SRD5A3, SREBF1, SRGN, SRI, SRSF6, SRXN1, SSBP4, ST3GAL3, ST3GAL5, ST6GAL1, ST6GALNAC2, STARD5, STARD7, STAT1, STK11, STK17B, STK4, STMN1, STRBP, STX11, STX3, STX7, STXBP2, SUCLG1, SUCLG2, SUCNR1, SULF2, SULT1A1, SUMO3, SUOX, SUPT3H, SURF1, SUSD4, SYN1, SYNCRIP, SYNPO, TAGLN2, TALDO1, TAX1BP3, TBC1D1, TBC1D10C, TBC1D22A, TBCD, TBCEL, TBX3, TBXAS1, TCEA3, TCEAL5, TCEAL8, TCEAL9, TCIRG1, TCP1, TECR, TEF, TEKT5, TES, TFB2M, TFDP2, TFF3, TFPI, TFRC, TGFB1, TGFBI, TGFBR1, TGFBR2, TGM2, THBD, THEM4, THOP1, THRSP, THTPA, THUMPD1, THUMPD3, THY1, TIMD4, TIMELESS, TIMM17A, TIMM9, TIMP1, TINAG, TIPE2, TJP2, TK1, TLCD1, TLCD2, TLE1, TLE5, TLR1, TLR2, TLR4, TLR7, TM2D3, TM4SF4, TM6SF1, TM7SF2, TMED10, TMED9, TMEM106A, TMEM134, TMEM150A, TMEM176B, TMEM183A, TMEM184B, TMEM185B, TMEM192, TMEM201, TMEM205, TMEM237, TMEM25, TMEM42, TMEM43, TMEM51, TMEM53, TMEM62, TMEM65, TMEM86A, TMEM86B, TMEM9B, TMIE, TMPRSS2, TMPRSS6, TMSB10, TMSB4X, TNFAIP1, TNFAIP2, TNFAIP3, TNFAIP8, TNFRSF11B, TNFRSF12A, TNFRSF21, TNFSF12-TNFSF13, TNIP1, TNNC1, TOB1, TOP2A, TOR1B, TPCN1, TPD52, TPM1, TPM3, TPM4, TPMT, TPP1, TPPP, TPR, TPRKB, TPST2, TRA2A, TRABD, TRAF4, TRAF6, TRAFD1, TRAK1, TRAM1, TRAP1, TRAPPC2L, TRAPPC4, TREM2, TREML4, TRIM25, TRIM47, TRIOBP, TRIT1, TRUB1, TRUB2, TSC22D2, TSPAN12, TSPAN17, TSPAN31, TSPAN32, TSPAN33, TSPO, TSR1, TST, TTC1, TTC36, TTC39A, TTC39B, TTPA, TTPAL, TUBA1A, TUBA1B, TUBA1C, TUBA8, TUBB, TUBB2B, TUBB4B, TUBB6, TUBG1, TUFT1, TWF2, TWNK, TXN, TXNRD1, TXNRD2, TYMP, TYROBP, UAP1L1, UBA1, UBA7, UBAP2, UBD, UBE2D3, UBE2H, UBE2L6, UBE2O, UBE2Q1, UBXN1, UCK1, UGCG, UGP2, UGT1A1, UGT1A5, UGT1A9, UGT2A3, UGT3A1, UGT3A2, UHRF1, ULK1, ULK2, UNC5B, UNC93B1, UNG, UPB1, UPP2, URAD, UROC1, USO1, USP18, USP20, USP24, VAMP3, VAMP7, VAPA, VAPB, VARS1, VAT1, VAV1, VCAM1, VCL, VEGFA, VIM, VKORC1, VKORC1L1, VMA12, VMO1, VPS18, VPS29, VPS36, VPS54, VSIG4, VTN, WAS, WASF2, WDR1, WDR18, WDR45B, WFDC3, WIPF1, WIPF3, WIPI2, WNK1, WWP1, XPOT, YPEL3, YTHDF2, YWHAB, YWHAH, YWHAZ, ZAP70, ZBTB45, ZDHHC13, ZEB2, ZFAND2A, ZFAND2B, ZFAND6, ZFP90, ZFTRAF1, ZFYVE1, ZFYVE21, ZKSCAN1, ZKSCAN5, ZMAT3, ZMYND8, ZNF148, ZNF512B, ZNFX1, ZNHIT2, ZRANB1, ZSWIM6, ZWINT, ZYX, ZZZ3
Column: 41467_2019_9598_MOESM4_ESM.xlsx-Supplementary_Data_1-Unnamed_1
Caption: work, we demonstrated that deletion of the regulatory subunit of the class 3 PI3K, Vps**1**  Supplementary Data 1

Genes (381): AADAC, ABCB11, ABCB6, ABCD3, ACAA2, ACAD8, ACADL, ACADS, ACADVL, ACAT1, ACER2, ACOT7, ACOT9, ACOX1, ACP2, ACSL1, ACSL5, ACTB, ACTR1B, ADGRA3, ADH4, AEBP2, AGL, AGPAT3, AHCTF1, AIDA, AKAP1, ALDH3A2, ALDOC, ALG5, ANKFY1, AP4B1, ARF3, ARF6, ARL4A, ARL6IP5, ARRDC4, ATP1A1, ATP2A2, ATP6V1A, ATP6V1B2, ATP6V1E1, AXIN1, B3GALNT1, BABAM2, BCL7C, BCO2, BDH1, BET1, BET1L, BHLHE40, BRI3, BZW1, C2, CABLES2, CADPS2, CCDC25, CCDC86, CCNG1, CD151, CD163, CDC50A, CDKN1A, CHCHD10, CHN2, CHUK, CLK3, CMTM6, COQ8A, COX7A1, CPN1, CPOX, CPT2, CRTAP, CRYZ, CSAD, CSTF3, CTCF, CTNNBL1, CXCL12, CYB5B, DCN, DDX21, DDX24, DECR1, DEXI, DHRS11, DHRS4, DLG3, DNAJB2, DPP8, DUSP11, DVL1, EBPL, ECH1, ECI1, EFNA1, EIF4A1, EIF4E3, EIF4EBP1, ELOVL2, ELOVL3, ELOVL5, ENTPD4, EPHX2, ESRP2, ETFB, ETFDH, EVI5, EXOC7, EXOC8, EXT2, FAAH, FADS1, FADS2, FAHD1, FAM107B, FARSB, FBXO3, FCGR2B, FCGRT, FHL1, FITM1, FKBP4, FLCN, FOXRED1, FPGS, FXN, G3BP2, GBP4, GBP7, GCGR, GFM2, GJA1, GLE1, GLO1, GMPPA, GNG10, GNL3, GNPAT, GOT2, GPAM, GPD1, GRAMD2B, GRB7, GSTA3, GTF2H1, GTF2H4, GTPBP4, HABP4, HDAC11, HDAC5, HECTD1, HELB, HES6, HEXB, HEXIM1, HMGCL, HMGCS2, HSD17B4, HSF2, HSPB8, IAH1, IFI35, IFI44, IFIH1, IFIT3, IFT27, IGFBP2, IKBKG, ILKAP, INHBC, INMT, IRF6, IRF7, IRS1, ITGB1BP1, IVD, KCMF1, KCNK5, KHDRBS3, KIF1B, KLHDC2, KLHDC3, KLHL7, KYAT3, LBP, LCN2, LIMD1, LSM3, LYVE1, MACROD2, MAK16, MAPK8, MAT2A, MCL1, MCRIP2, ME1, MED30, MFSD1, MIF4GD, MIGA2, MPEG1, MRPL34, MRPL37, MRPS9, MTFP1, NAA20, NDST1, NDUFA6, NECTIN3, NEDD9, NEU1, NHERF1, NIBAN2, NIP7, NOP58, NSDHL, NSMCE1, NUDT6, NUS1, OXCT1, P2RX4, PAQR7, PARP1, PARP12, PARP16, PCSK6, PCYT2, PDIA5, PDZK1, PDZRN3, PES1, PEX6, PF4, PGRMC2, PHTF2, PIAS1, PIGY, PKIG, PLS3, PMVK, PNPO, POLD2, POLDIP3, PPM1B, PPP1CA, PQBP1, PRELP, PRKD3, PRODH2, PRPF38A, PRPSAP1, PSEN2, PSMD2, PSTPIP2, PTER, PTPN11, PTPN12, PUM1, QPRT, RAB17, RAB43, RABEP1, RAD23A, RAD23B, RAP2A, RBKS, RBM3, RCAN1, REPIN1, RETSAT, RGS1, RHOQ, RLIM, RNASEH2C, RNF186, RNF5, RNPS1, RPIA, RPL31, RSAD2, RTN4IP1, RTP4, SARDH, SC5D, SDC1, SEC14L2, SEC24D, SGF29, SGK2, SGPP1, SH3BP2, SIAH2, SIL1, SIRT3, SKIC2, SLC12A2, SLC12A7, SLC13A3, SLC16A6, SLC17A2, SLC19A2, SLC20A1, SLC22A23, SLC25A10, SLC25A20, SLC25A37, SLC35A4, SLC39A6, SLC39A7, SLC39A9, SLC40A1, SLC44A1, SLC44A2, SNX10, SNX5, SPCS1, SPP2, SPSB4, SREBF1, SRR, SRSF7, SSR1, SSX2IP, ST3GAL3, ST6GAL1, STARD13, STAU1, STK16, STX17, STX5, SUCNR1, SUDS3, SUMO1, TARDBP, TASP1, TBC1D15, TBCEL, TBX3, TCEAL8, TECR, TGFBR1, THEM4, THTPA, TIMM17A, TIRAP, TLCD2, TLE1, TLE4, TMEM150A, TMEM209, TMEM51, TMEM53, TMT1B, TNFAIP1, TPR, TRABD, TRAP1, TRAPPC2L, TRIB3, TSPAN33, TTC1, TTC27, TYSND1, UBA2, UBR7, UCK1, UGP2, UGT3A1, UROC1, USP18, UTP6, VCAM1, YTHDF2, ZFAND6, ZFTRAF1, ZFYVE21, ZFYVE26, ZRANB1, ZZZ3
Column: 41467_2019_9598_MOESM7_ESM.xlsx-Supplementary_Data_4-Unnamed_0
Caption: Liver tissue of six week old Vps15f/f (n = 5) and AlbCre+;Vps15f/f (n = **4**)  Supplementary Data 4

Paper: PMC6451001
